Source: Rummagene, which extracts columns of genes from supplementary tables. Genes are given as human symbols even where the study used another organism, and not in the table's order.

Genes (57): ACKR5, ADCY1, ADCY5, AEBP1, AKAP7, AMIGO2, ARG1, ARHGAP10, B3GNT7, CCDC8, CD8A, CFTR, CHST4, CLDN10, CXCL12, DSE, DYNLT5, GABBR1, GALNT16, GALNT3, GCOM1, HACD4, HLF, IKZF1, IRAK3, IRF4, KRTCAP3, LAG3, LAMC2, LIME1, NDRG2, NEBL, NPTX2, NTRK2, NXPE3, PIK3R5, PLTP, PNMA2, PROM1, PTPRN2, REC8, RUNX3, SCD5, SLCO4C1, SLITRK3, SMPD3, SPART, SRD5A2, STAG3, TAL1, TBX15, TSLP, TSPYL5, WNK2, ZDBF2, ZFP3, ZNF518B
Column: 13073_2018_548_MOESM1_ESM.xlsx-Three_dataset_info-Unnamed_1
Caption: by comparing HCC with normal livers and other cancers (Fig. 4a). We started from **1**  Methylation information for 109 CpGs in different HCC datasets. (XLSX 26 kb)

Paper: PMC5977535
